Source: Rummagene, which extracts columns of genes from supplementary tables. Genes are given as human symbols even where the study used another organism, and not in the table's order.

Genes (18): CD5, CD59, DAB2, DPP4, GP1BA, IGFBP6, LILRB1, LTBP2, METRNL, MFAP5, NRP1, PTPRS, SCGB3A2, SERPINA7, TIMP1, TNXB, VASN, VCAM1
Column: rkaf136_supplementary_data.docx-0-Protein

Genes (11): CCL11, CD5, DPP4, IL2RB, IL7R, ITGB1, KIT, NRP1, TIMP1, TNXB, VCAM1
Column: rkaf136_supplementary_data.docx-1-Protein

Genes (7): F11, F2, F7, F8, GP1BA, PROC, SERPINA7
Column: rkaf136_supplementary_data.docx-2-Protein

Paper: PMC12758115
